Paper: PMC7354082
Source: Rummagene, which extracts columns of genes from supplementary tables. Genes are given as human symbols even where the study used another organism, and not in the table's order.

Column: ott-13-6603.nxml--Gene
Caption: MiR-154 exerts its suppressive effects by targeting several genes which have been listed in **Table 1**  Target Genes of miRNA-154 Responsible for Its Tumor Suppressive Action in Different CancersNormalMTDHDIXDC1TRAF6CCND1TLR2CCND2Prostate cancerHepatocellular carcinomaGALNT7ZEB2Non-small cell lung cancerRUNX2RSF1ATG7HMGA2E2F5OsteosarcomaBreast cancerPIWIL1GliomaADAM9NAMPTBASE(BPIFA4P)PCNARHOAWNT5AAURKANSD2CCNE1CDK2
Genes (23): ADAM9, ATG7, AURKA, CCND1, CCND2, CCNE1, CDK2, DIXDC1, E2F5, GALNT7, HMGA2, MTDH, NAMPT, NSD2, PCNA, PIWIL1, RHOA, RSF1, RUNX2, TLR2, TRAF6, WNT5A, ZEB2
